Paper: PMC7563467
Gene lists read by software from the paper's tables and supplementary files (Rummagene). Names were converted to human gene symbols, whatever the organism studied; row order is not kept.

Column: cells-09-01996.nxml--Type_of_TGM
Caption: TGMs are determined to be of great importance for epidermal and hair follicle morphogenesis (**Table 1**)  Skin-related TGMsTGM1TGM2TGM3TGM5TGM6
Genes (5): TGM3, TGM1, TGM6, TGM2, TGM5
